Paper: PMC4274868
Source: Rummagene, which extracts columns of genes from supplementary tables. Genes are given as human symbols even where the study used another organism, and not in the table's order.

Column: DM2014-619273.pdf-1-Unnamed_0
Genes (24): AKR1B10, ANXA8, BMP7, CALML3, CLCA2, DSC3, DSG3, FAT2, GBP6, GPX2, KRT13, KRT14, KRT16, KRT5, KRT6A, KRT6B, KRT6C, NTRK2, PKP1, PTHLH, PTPRZ1, SERPINB5, TP63, UGT1A6
